Gene lists read by software from the paper's tables and supplementary files (Rummagene). Names were converted to human gene symbols, whatever the organism studied; row order is not kept.

Genes (5): IFIT3 EIF2AK2 GBP1 IFIT2 IFITM3
Column: viruses-10-00686.nxml--Restriction_Factors_and_SUMO_Inhibiting_VSV

Paper: PMC6316701
